Paper: PMC12078311
Source: Rummagene, which extracts columns of genes from supplementary tables. Genes are given as human symbols even where the study used another organism, and not in the table's order.

Column: fpls-16-1575180.nxml-Table_4-Code
Genes (6): BAG6, C6orf47, CLIC1, GPANK1, MSH5, PRB3
